Source: Rummagene, which extracts columns of genes from supplementary tables. Genes are given as human symbols even where the study used another organism, and not in the table's order.

Genes (39): ACTL6B APCDD1L ARX BIRC7 C1QL1 CA9 CALHM3 CALY CASP14 CGB5 CGB8 CHGB FEV HAP1 ITGB6 KCNH6 KLK1 LAMA3 LAMC2 LY6H MMP13 NKX6-3 PCSK1N PDIA2 PRSS1 PRSS2 PRSS3 PTPRR REG1A SERPINB3 SERPINB4 SEZ6 SMIM32 SST SYT5 TMEM179 TMEM52 TNNT1 UGT2B17
Column: 18_2024_5573_MOESM1_ESM.pdf-1-Gene

Paper: PMC11753445
